Gene lists read by software from the paper's tables and supplementary files (Rummagene). Names were converted to human gene symbols, whatever the organism studied; row order is not kept.

Genes (16): AXIN1, CCL2, CCL7, CD244, CD8A, CDCP1, CXCL11, CXCL8, GDNF, IL17A, IL17C, IL6, IL7, TNFRSF11B, TNFSF10, VEGFA
Column: inf-44-054-s001.pdf-1-Colonna1

Genes (18): CCL11, CCL13, CCL4, CD6, CST5, CXCL1, CXCL9, IL10RA, IL18, IL2, IL2RB, KITLG, LIFR, OSM, SLAMF1, TGFA, TNFSF14, TSLP
Column: inf-44-054-s001.pdf-2-IL-20RA

Genes (17): ARTN, CCL19, CCL23, CCL3, CD274, CD5, CXCL5, CXCL6, HGF, IL10, IL10RB, IL12B, IL13, MMP10, NGF, TNF, TNFSF11
Column: inf-44-054-s001.pdf-3-FGF-21

Genes (19): CCL20, CCL25, CCL28, CCL8, CD40, CX3CL1, DNER, FGF19, IFNG, IL33, IL4, LIF, NRTN, NTF3, S100A12, SIRT2, SULT1A1, TNFRSF9, TNFSF12
Column: inf-44-054-s001.pdf-4-CXCL10

Paper: PMC11627325
